Paper: PMC12651160
Gene lists read by software from the paper's tables and supplementary files (Rummagene). Names were converted to human gene symbols, whatever the organism studied; row order is not kept.

Column: curroncol-32-00605.nxml-Table_3-Unnamed_0
Genes (63): DIS3 ATRX MED12 CEBPA KDM6A MYC TET2 SMC1A JAK3 IKZF1 EZH2 XRCC2 ETV6 KMT2A SETD2 CBL RAD21 STAG2 WT1 NRAS ASXL2 DNM2 RUNX1 KMT2D BRAF PTPN11 EED MN1 NOTCH2 MAX U2AF1 CCND2 DNMT3A MAP3K1 BUB1B MGA BRCA2 PHF6 KMT2C GATA2 UBTF EP300 NF1 MSH6 KRAS ASXL1 TP53 PCBP1 NFE2 NSD1 ARID2 XPC FLT3 GATA1 SRSF2 IDH2 ATM CTCF PTEN NPM1 KIT JAK2 CSF3R
